Paper: PMC4968605
Source: Rummagene, which extracts columns of genes from supplementary tables. Genes are given as human symbols even where the study used another organism, and not in the table's order.

Column: CAS-107-812-s010.docx-0-Gene_name
Caption: Table S4. Genes upregulated by 5‐aza‐2′‐deoxycitidine (5‐aza‐dC), showing more than a twofold difference in their β‐values between fetal hepatoblastoma tumors and normal liver tissue  Click here for additional data file
Genes (62): ABR AMH AMIGO3 ANGPTL6 ARRDC4 ASPNAT BSX C2orf81 CACNG7 CADM2 CAMTA1 CBLN3 CCDC169 CCDC8 CLCN1 CLMB COL26A1 CRB3 DGKG DLX1 EML1 EPHA6 FAR1 FBXO6 FCHSD1 FRMD4A FZD8 GALM GPR180 H1-1 HPDL HS1BP3 HYI IL17REL KCNG1 LGR6 MAML3 MPDU1 MST1R MTCL3 NBEAL2 NEFH NPPC NRN1 NUDT16 OCIAD2 OTP PACS2 PAK6 PARP6 PON3 PTPN5 RANBP17 RAPGEF3 RASGRP2 TAFA5 TMEM130 VIM ZBTB8B ZC3H13 ZNF570 ZNF718

Column: CAS-107-812-s009.docx-0-Gene_name
Caption: Table S3. Genes upregulated by 5‐aza‐2′‐deoxycitidine (5‐aza‐dC), showing more than a twofold difference in their β‐values between embryonal hepatoblastoma tumors and normal liver tissue  Click here for additional data file
Genes (81): ABR AMH AMIGO3 ANGPTL6 ARRDC4 ASPNAT BSX C2orf81 CA4 CADM2 CAMTA1 CBLN3 CCDC169 CCDC8 CLCN1 CLMB COL1A1 COMP CRB3 CYP24A1 DGKG DLX1 EEF2KMT EML1 EPHA6 FAR1 FCHSD1 FLNC FZD8 GPR180 H1-1 HBA2 HPDL HSPG2 HTR7 HYI IL17REL KCNG1 LGR6 LRRC10B MAML3 MICA MPDU1 MST1R MTCL3 NEFH NPPC NRN1 NUDT16 OCIAD2 ONECUT3 OTP PACS2 PARP6 PEX7 PON3 PTH2 PTPN5 RAI1 RANBP17 RAPGEF3 RASGRP2 SCPEP1 SLC16A11 SLC41A1 SLC8A2 TAFA5 TFPI2 TMEM130 VIM ZAR1 ZBTB8B ZC3H13 ZEB2 ZMYND10 ZNF250 ZNF433 ZNF570 ZNF572 ZNF682 ZNF718
